Paper: PMC3152350
Source: Rummagene, which extracts columns of genes from supplementary tables. Genes are given as human symbols even where the study used another organism, and not in the table's order.

Column: supp_gkr203_Table_S1_S2.xls-Table_S2-Table_S2
Caption: Supplementary Data
Genes (35): TP53 INS HMBS CDH1 XPA OAS1 IDS WT1 HBA1 SLC35A1 SPG11 FECH PFKM TCIRG1 DMD MLH1 GYPB FANCA BRCA1 LMNA DHCR7 TCN2 HBB HEXB ALG3 EDA KRIT1 CLN6 ABCC8 SLC14A1 CHIT1 BTNL2 FAH PLEKHM1 INVS
